Paper: PMC5179082
Source: Rummagene, which extracts columns of genes from supplementary tables. Genes are given as human symbols even where the study used another organism, and not in the table's order.

Column: pone.0168973.s004.xlsx-Plan1-Unnamed_0
Caption: selected as to be more informative according to specific areas in the analyzed tissues. **S1 Table**  Quantification of positive cells by immunohistochemistry.(XLSX)  Click here for additional data file
Genes (6): CCL5, CD4, CD68, CD8A, IL10, TNF
